Paper: PMC9338531 (part 6 of 6)
Source: Rummagene, which extracts columns of genes from supplementary tables. Genes are given as human symbols even where the study used another organism, and not in the table's order.

Column: 13046_2022_2445_MOESM18_ESM.xlsx-AASE_U87MG_KD-GeneID
Caption: To examine the role of ADAR, we identified AASE in **11**  Additional file 18: Table S11. AASE analysis of ADAR knockdown/knockout/overexpression cancer cell lines
Genes (794): AAR2, AASDH, ABCC4, ABI3BP, ABL2, ABLIM3, ACLY, ACOT8, ACOX1, ACTN1, ACTR3, ADAM15, ADCY8, ADD1, ADD3, ADGRB2, ADGRE5, ADRA1B, ADRM1, AIG1, AKAP11, AKR1B1, ALDOA, ALKBH6, AMPH, ANK2, ANKRD11, ANKS6, ANXA1, ANXA5, AOPEP, AP1B1, AP1G1, AP2M1, APLP1, APLP2, ARAP3, ARFGEF2, ARHGAP19, ARHGAP26, ARHGEF7, ARID3B, ARPC4-TTLL3, ASAH1, ASAP2, ASXL1, ATF2, ATF4, ATOSA, ATP13A3, ATP1B3, ATP2C1, ATP5F1C, ATP5MK, ATXN1, ATXN2L, AXIN1, AZIN1, AZIN2, BAP1, BBS1, BCLAF1, BEST3, BEX3, BIN1, BIRC6, BLOC1S6, BMP1, BMP2K, BMPR2, BNIP2, BOD1L1, BORA, BRD8, BRF1, BTG3, BTN3A3, BUD23, C22orf39, C3orf18, C5orf34, C5orf63, CA12, CA9, CABIN1, CACNA1C, CACNB3, CACNB4, CACNG7, CADPS, CALM2, CALU, CAMTA2, CANT1, CAPG, CAPRIN2, CASK, CAST, CCDC125, CCDC14, CCDC159, CCDC24, CCDC66, CCDC88A, CCNK, CCNY, CCSER2, CD151, CD163L1, CD44, CD46, CD47, CDAN1, CDC25C, CDCA7L, CDH13, CDHR3, CDK11B, CDK16, CDK5RAP3, CDKL5, CDYL, CENPQ, CEP152, CEP164, CEP44, CEP70, CFL1, CHD3, CHD4, CIRBP, CIT, CLDN12, CLIP1, CLK4, CLSTN1, CMTM7, CNBP, CNN2, CNOT2, COL12A1, COL16A1, COL6A3, COPZ2, CPLANE1, CPNE1, CPNE3, CRAMP1, CRELD2, CSDE1, CSF2RA, CSMD2, CSNK1D, CSNK2A1, CTBS, CTNNB1, CTNS, CTPS1, CTSB, CWC27, CYBC1, CYLD, CZIB, DALRD3, DAP3, DAZAP1, DBF4, DBF4B, DCAF7, DCLK2, DCTN1, DCUN1D4, DDX11, DDX39A, DDX5, DEDD2, DEPDC5, DGCR8, DGKA, DGKQ, DGKZ, DGUOK, DIAPH3, DLG1, DLG3, DNAJC19, DNAJC2, DNAJC4, DNM1, DNM2, DOCK1, DOCK3, DOCK9, DOK2, DOT1L, DPCD, DPF2, DPH7, DPM1, DPY19L2, DPYD, DRC4, DRC8, DST, DVL1, DYNC1H1, DYNC1I2, DYNLRB1, ECM2, ECT2, EEF1B2, EEF1D, EFCAB13, EGFL8, EHBP1, EIF3I, EIF4A2, EIF4G3, EIF4H, ELAPOR1, ELOF1, ELOVL1, ELP2, ELP3, EML4, EML5, ENAH, ENDOV, ENOX2, EPB41, EPB41L1, EPB41L2, EPOR, EPS8L2, ERBIN, ESYT2, ETHE1, EVC, FAAP20, FAM114A1, FAM135A, FAM168A, FAM193B, FAM20C, FAM219B, FARSA, FASTK, FBLIM1, FCSK, FEZ2, FGFR1, FGFR1OP2, FGGY, FHIP2A, FIBCD1, FIS1, FIZ1, FKBP10, FLNA, FLNB, FMR1, FN1, FOSL2, FUT8, FXR1, FZR1, GALNT7, GAPVD1, GATAD2A, GATD1, GCLC, GCOM1, GDPD5, GGA3, GGT7, GIPC1, GNS, GOLGA2, GOLGA4, GOLM2, GORASP1, GPS1, GPSM2, GRHPR, GSTZ1, GTF2H2C, GTF2IRD1, H2AZ2, HARS1, HAS1, HCFC1R1, HDAC3, HM13, HMGCS1, HMGN1, HNMT, HNRNPC, HNRNPH1, HNRNPLL, HNRNPM, HPS1, HSD11B1L, HSD3B7, HSP90AB1, HTT, HUS1, IARS1, IDH3G, IFI16, IFI27L1, IFI44L, IFT122, IFT172, IFT22, IL16, IL24, IL31RA, IMPDH2, ING4, INPP5E, INTS11, IRF1, ISOC2, ISYNA1, ITGA7, ITGB1, ITPRID2, JMJD7-PLA2G4B, KCNG1, KCNMA1, KCTD17, KDM5C, KIAA0319L, KIAA0586, KIAA1217, KIF13A, KIF1B, KIF20B, KIF21A, KIF22, KIF23, KIFC3, KIZ, KLC1, KLHL5, KMT2A, KRABD4, KTN1, L3MBTL2, LAMA5, LARGE1, LAT, LCOR, LCORL, LETMD1, LGALS1, LGALS3, LIMA1, LIN9, LMLN, LOC112694756, LRP2BP, LRRC20, LRRFIP1, LRRFIP2, LRRTM4, LTAP1, LTBP3, LUC7L, MACF1, MACROH2A1, MAEA, MAGI1, MAGI2, MAMDC4, MANBAL, MAP2, MAP4, MAP4K4, MARF1, MARK2, MARK3, MARS1, MBNL1, MBOAT7, MCM3AP, MCTP1, MDM4, MECR, MEF2D, MET, MFAP2, MGA, MGST1, MICAL2, MICALL1, MIGA2, MINK1, MITF, MKRN1, MLH3, MMP19, MORF4L1, MPRIP, MRPL3, MRPS28, MRPS33, MRPS5, MSANTD3, MSTO1, MTA1, MTA2, MTCL2, MTMR2, MTSS2, MYH9, MYL12B, MYL6, MYL6B, MYL9, MYO18A, MYO1B, MYO9A, MYOF, NAALAD2, NABP1, NADK2, NADSYN1, NAGK, NAP1L4, NAPA, NAV1, NAXD, NBPF15, NCK1, NCOA6, NCOR2, NDUFA6, NDUFV3, NELFCD, NELFE, NEURL1B, NFASC, NFATC2, NFKBID, NFYA, NGLY1, NID2, NIN, NIPAL3, NKTR, NOTCH2, NPTN, NR1H3, NR2C2, NT5E, NUCB2, NUMA1, NUMB, NUP85, NXF1, ODF2L, ORC3, OSBP2, OSBPL3, OSBPL6, OXSR1, P4HA1, P4HA2, PABIR3, PALB2, PAM, PAN2, PARD3, PARP6, PARP9, PBRM1, PBX4, PDCD5, PDLIM5, PDSS2, PEA15, PEX2, PFDN1, PFDN5, PFKL, PFKP, PFN2, PGAP2, PHACTR4, PHF14, PHF21A, PHOSPHO1, PHRF1, PICALM, PIGF, PIN4, PKM, PLAUR, PLCB4, PLD3, PLEKHA1, PLEKHA4, PLEKHA6, PLEKHG2, PLEKHM2, PLPP1, PLXDC1, PLXNA3, PLXNB2, PNISR, PNPLA6, POGZ, POLB, POLD2, POLD4, POLR3H, POMGNT1, POMT1, POMT2, POP4, POU2F2, PPDPF, PPFIBP1, PPHLN1, PPIP5K1, PPIP5K2, PPOX, PPP4R3A, PRAME, PRDM8, PRKAB2, PRKAR1A, PRMT2, PRPF40A, PRUNE2, PRXL2B, PSAP, PSMB3, PSMG1, PSRC1, PTK2, PTPRH, PTPRU, PYROXD2, RAB22A, RAB27A, RAB27B, RAD51D, RAI14, RALGAPA1, RALY, RANBP3, RANGRF, RAPGEF1, RAPGEF2, RAPGEF6, RAPGEFL1, RC3H2, REPIN1, REV3L, REXO2, RFESD, RFX5, RGL3, RHOC, RHOQ, RHOT1, RMND5B, RNF121, RNF123, RNF14, RNF217, RNPEP, ROBO1, ROGDI, RPAIN, RPL10, RPL10A, RPL36, RPL7A, RPLP0, RPN2, RPP14, RPS15A, RPS24, RPS27L, RPS6, RSRC2, RSRP1, RUSC1, RUSC2, RUVBL2, RWDD1, RWDD2B, S100A4, S100A6, SAP30BP, SBF1, SBNO2, SCAMP2, SCML1, SCN2A, SCN3A, SEC16A, SEC22B, SEC22C, SEC24B, SECISBP2, SELENOH, SELENON, SEPTIN2, SERHL2, SERPINE1, SETDB1, SEZ6L2, SF3B3, SFXN3, SGCE, SH2B1, SH3D19, SHFL, SHTN1, SIN3B, SIRT3, SLC10A7, SLC11A2, SLC14A1, SLC25A19, SLC25A36, SLC2A11, SLC35F4, SLC38A7, SLC39A9, SLC7A6, SLCO1B3, SLMAP, SMC2, SMPD4, SMYD5, SNRNP70, SNX11, SORBS2, SPAG4, SPATA18, SPIN3, SPIRE1, SPNS1, SPTAN1, SREBF1, SRRM2, SRSF10, SSBP3, SSR2, SSRP1, SSX2IP, ST7, STAT2, STAT6, STAU1, STK11, STK25, STK40, STRAP, STRN3, STX16, STX2, STXBP2, SUCO, SUGP2, SUN1, SUN2, SVIP, SYNC, SYNE1, SYNGR2, SYNJ2, SYNRG, SYTL2, SZT2, TAGLN2, TANC2, TANGO2, TAPT1, TASOR2, TBC1D1, TBC1D5, TBC1D8, TCF25, TCF3, TCF7L2, TCTN1, TEAD1, TEAD4, THBS3, THY1, TIMM50, TIRAP, TJP1, TLK2, TM7SF2, TM9SF3, TMEFF2, TMEM119, TMEM134, TMEM138, TMEM141, TMEM179B, TMEM263, TMEM59, TMEM63B, TNC, TNNT1, TNRC6A, TNRC6C, TOMM40, TPD52L2, TPM1, TPM2, TPRA1, TRAPPC6A, TRIM6, TRIO, TRMT1, TRPM2, TSC1, TSGA10, TSNARE1, TSPAN17, TTC31, TUBB6, TUFM, TXNRD1, UAP1L1, UBE2V1, UBE3A, UBP1, UBXN6, UCHL1, UFD1, UGGT1, UMAD1, UNC45A, UPF3A, USF2, USP11, USP5, USPL1, UTRN, VAV3, VCAN, VCL, VLDLR, VPS18, VPS29, VPS37A, WARS2, WASF3, WDR11, WDR33, WDR89, WDR90, WSB1, YAF2, YBX3, YDJC, YIPF1, YPEL5, ZBTB38, ZCCHC8, ZDHHC7, ZFAND6, ZGRF1, ZHX3, ZMYND8, ZNF175, ZNF182, ZNF207, ZNF266, ZNF267, ZNF343, ZNF365, ZNF410, ZNF468, ZNF565, ZNF584, ZNF615, ZNF638, ZNF680, ZNF692, ZNF780B, ZSCAN30, ZSWIM8, ZWINT

Column: 13046_2022_2445_MOESM18_ESM.xlsx-AASE_U87MG_KD-geneSymbol
Caption: To examine the role of ADAR, we identified AASE in **11**  Additional file 18: Table S11. AASE analysis of ADAR knockdown/knockout/overexpression cancer cell lines
Genes (792): AAR2, AASDH, ABCC4, ABI3BP, ABL2, ABLIM3, ACLY, ACOT8, ACOX1, ACTN1, ACTR3, ADAM15, ADCY8, ADD1, ADD3, ADGRB2, ADGRE5, ADRA1B, ADRM1, AIG1, AKAP11, AKR1B1, ALDOA, ALKBH6, AMPH, ANK2, ANKRD11, ANKS6, ANXA1, ANXA5, AOPEP, AP1B1, AP1G1, AP2M1, APLP1, APLP2, ARAP3, ARFGEF2, ARHGAP19, ARHGAP26, ARHGEF7, ARID3B, ARPC4-TTLL3, ASAH1, ASAP2, ASXL1, ATF2, ATF4, ATOSA, ATP13A3, ATP1B3, ATP2C1, ATP5F1C, ATP5MK, ATXN1, ATXN2L, AXIN1, AZIN1, AZIN2, BAP1, BBS1, BCLAF1, BEST3, BEX3, BIN1, BIRC6, BLOC1S6, BMP1, BMP2K, BMPR2, BNIP2, BOD1L1, BORA, BRD8, BRF1, BTG3, BTN3A3, BUD23, C22orf39, C3orf18, C5orf34, C5orf63, CA12, CA9, CABIN1, CACNA1C, CACNB3, CACNB4, CACNG7, CADPS, CALM2, CALU, CAMTA2, CANT1, CAPG, CAPRIN2, CASK, CAST, CCDC125, CCDC14, CCDC159, CCDC24, CCDC66, CCDC88A, CCNK, CCNY, CCSER2, CD151, CD163L1, CD44, CD46, CD47, CDAN1, CDC25C, CDCA7L, CDH13, CDHR3, CDK11B, CDK16, CDK5RAP3, CDKL5, CDYL, CENPQ, CEP152, CEP164, CEP44, CEP70, CFL1, CHD3, CHD4, CIRBP, CIT, CLDN12, CLIP1, CLK4, CLSTN1, CMTM7, CNBP, CNN2, CNOT2, COL12A1, COL16A1, COL6A3, COPZ2, CPLANE1, CPNE1, CPNE3, CRAMP1, CRELD2, CSDE1, CSF2RA, CSMD2, CSNK1D, CSNK2A1, CTBS, CTNNB1, CTNS, CTPS1, CTSB, CWC27, CYBC1, CYLD, CZIB, DALRD3, DAP3, DAZAP1, DBF4, DBF4B, DCAF7, DCLK2, DCTN1, DCUN1D4, DDX11, DDX39A, DDX5, DEDD2, DEPDC5, DGCR8, DGKA, DGKQ, DGKZ, DGUOK, DIAPH3, DLG1, DLG3, DNAJC19, DNAJC2, DNAJC4, DNM1, DNM2, DOCK1, DOCK3, DOCK9, DOK2, DOT1L, DPCD, DPF2, DPH7, DPM1, DPY19L2, DPYD, DRC4, DRC8, DST, DVL1, DYNC1H1, DYNC1I2, DYNLRB1, ECM2, ECT2, EEF1B2, EEF1D, EFCAB13, EGFL8, EHBP1, EIF3I, EIF4A2, EIF4G3, EIF4H, ELAPOR1, ELOF1, ELOVL1, ELP2, ELP3, EML4, EML5, ENAH, ENDOV, ENOX2, EPB41, EPB41L1, EPB41L2, EPOR, EPS8L2, ERBIN, ESYT2, ETHE1, EVC, FAAP20, FAM114A1, FAM135A, FAM168A, FAM193B, FAM20C, FAM219B, FARSA, FASTK, FBLIM1, FCSK, FEZ2, FGFR1, FGFR1OP2, FGGY, FHIP2A, FIBCD1, FIS1, FIZ1, FKBP10, FLNA, FLNB, FMR1, FN1, FOSL2, FUT8, FXR1, FZR1, GALNT7, GAPVD1, GATAD2A, GATD1, GCLC, GCOM1, GDPD5, GGA3, GGT7, GIPC1, GNS, GOLGA2, GOLGA4, GOLM2, GORASP1, GPS1, GPSM2, GRHPR, GSTZ1, GTF2H2C, GTF2IRD1, H2AZ2, HARS1, HAS1, HCFC1R1, HDAC3, HM13, HMGCS1, HMGN1, HNMT, HNRNPC, HNRNPH1, HNRNPLL, HNRNPM, HPS1, HSD11B1L, HSD3B7, HSP90AB1, HTT, HUS1, IARS1, IDH3G, IFI16, IFI27L1, IFI44L, IFT122, IFT172, IFT22, IL16, IL24, IL31RA, IMPDH2, ING4, INPP5E, INTS11, IRF1, ISOC2, ISYNA1, ITGA7, ITGB1, ITPRID2, JMJD7-PLA2G4B, KCNG1, KCNMA1, KCTD17, KDM5C, KIAA0319L, KIAA0586, KIAA1217, KIF13A, KIF1B, KIF20B, KIF21A, KIF22, KIF23, KIFC3, KIZ, KLC1, KLHL5, KMT2A, KRABD4, KTN1, L3MBTL2, LAMA5, LARGE1, LAT, LCOR, LCORL, LETMD1, LGALS1, LGALS3, LIMA1, LIN9, LMLN, LRP2BP, LRRC20, LRRFIP1, LRRFIP2, LRRTM4, LTAP1, LTBP3, LUC7L, MACF1, MACROH2A1, MAEA, MAGI1, MAGI2, MAMDC4, MANBAL, MAP2, MAP4, MAP4K4, MARF1, MARK2, MARK3, MBNL1, MBOAT7, MCM3AP, MCTP1, MDM4, MECR, MEF2D, MET, MFAP2, MGA, MGST1, MICAL2, MICALL1, MIGA2, MINK1, MITF, MKRN1, MLH3, MMP19, MORF4L1, MPRIP, MRPL3, MRPS28, MRPS33, MRPS5, MSANTD3, MSTO1, MTA1, MTA2, MTCL2, MTMR2, MTSS2, MYH9, MYL12B, MYL6, MYL6B, MYL9, MYO18A, MYO1B, MYO9A, MYOF, NAALAD2, NABP1, NADK2, NADSYN1, NAGK, NAP1L4, NAPA, NAV1, NAXD, NBPF15, NCK1, NCOA6, NCOR2, NDUFA6, NDUFV3, NELFCD, NELFE, NEURL1B, NFASC, NFATC2, NFKBID, NFYA, NGLY1, NID2, NIN, NIPAL3, NKTR, NOTCH2, NPTN, NR1H3, NR2C2, NT5E, NUCB2, NUMA1, NUMB, NUP85, NXF1, ODF2L, ORC3, OSBP2, OSBPL3, OSBPL6, OXSR1, P4HA1, P4HA2, PABIR3, PALB2, PAM, PAN2, PARD3, PARP6, PARP9, PBRM1, PBX4, PDCD5, PDLIM5, PDSS2, PEA15, PEX2, PFDN1, PFDN5, PFKL, PFKP, PFN2, PGAP2, PHACTR4, PHF14, PHF21A, PHOSPHO1, PHRF1, PICALM, PIGF, PIN4, PKM, PLAUR, PLCB4, PLD3, PLEKHA1, PLEKHA4, PLEKHA6, PLEKHG2, PLEKHM2, PLPP1, PLXDC1, PLXNA3, PLXNB2, PNISR, PNPLA6, POGZ, POLB, POLD2, POLD4, POLR3H, POMGNT1, POMT1, POMT2, POP4, POU2F2, PPDPF, PPFIBP1, PPHLN1, PPIP5K1, PPIP5K2, PPOX, PPP4R3A, PRAME, PRDM8, PRKAB2, PRKAR1A, PRMT2, PRPF40A, PRUNE2, PRXL2B, PSAP, PSMB3, PSMG1, PSRC1, PTK2, PTPRH, PTPRU, PYROXD2, RAB22A, RAB27A, RAB27B, RAD51D, RAI14, RALGAPA1, RALY, RANBP3, RANGRF, RAPGEF1, RAPGEF2, RAPGEF6, RAPGEFL1, RC3H2, REPIN1, REV3L, REXO2, RFESD, RFX5, RGL3, RHOC, RHOQ, RHOT1, RMND5B, RNF121, RNF123, RNF14, RNF217, RNPEP, ROBO1, ROGDI, RPAIN, RPL10, RPL10A, RPL36, RPL7A, RPLP0, RPN2, RPP14, RPS15A, RPS24, RPS27L, RPS6, RSRC2, RSRP1, RUSC1, RUSC2, RUVBL2, RWDD1, RWDD2B, S100A4, S100A6, SAP30BP, SBF1, SBNO2, SCAMP2, SCML1, SCN2A, SCN3A, SEC16A, SEC22B, SEC22C, SEC24B, SECISBP2, SELENOH, SELENON, SERHL2, SERPINE1, SETDB1, SEZ6L2, SF3B3, SFXN3, SGCE, SH2B1, SH3D19, SHFL, SHTN1, SIN3B, SIRT3, SLC10A7, SLC11A2, SLC14A1, SLC25A19, SLC25A36, SLC2A11, SLC35F4, SLC38A7, SLC39A9, SLC7A6, SLCO1B3, SLMAP, SMC2, SMPD4, SMYD5, SNRNP70, SNX11, SOD2, SORBS2, SPAG4, SPATA18, SPIN3, SPIRE1, SPNS1, SPTAN1, SREBF1, SRRM2, SRSF10, SSBP3, SSR2, SSRP1, SSX2IP, ST7, STAT2, STAT6, STAU1, STK11, STK25, STK40, STRAP, STRN3, STX16, STX2, STXBP2, SUCO, SUGP2, SUN1, SUN2, SVIP, SYNC, SYNE1, SYNGR2, SYNJ2, SYNRG, SYTL2, SZT2, TAGLN2, TANC2, TANGO2, TAPT1, TASOR2, TBC1D1, TBC1D5, TBC1D8, TCF25, TCF3, TCF7L2, TCTN1, TEAD1, TEAD4, THBS3, THY1, TIMM50, TIRAP, TJP1, TLK2, TM7SF2, TM9SF3, TMEFF2, TMEM119, TMEM134, TMEM138, TMEM141, TMEM179B, TMEM263, TMEM59, TMEM63B, TNC, TNNT1, TNRC6A, TNRC6C, TOMM40, TPD52L2, TPM1, TPM2, TPRA1, TRAPPC6A, TRIM6, TRIO, TRMT1, TRPM2, TSC1, TSGA10, TSNARE1, TSPAN17, TTC31, TUBB6, TUFM, TXNRD1, UAP1L1, UBE2V1, UBE3A, UBP1, UBXN6, UCHL1, UFD1, UGGT1, UMAD1, UNC45A, UPF3A, USF2, USP11, USP5, USPL1, UTRN, VAV3, VCAN, VCL, VLDLR, VPS18, VPS29, VPS37A, WARS2, WASF3, WDR11, WDR33, WDR89, WDR90, WSB1, YAF2, YBX3, YDJC, YIPF1, YPEL5, ZBTB38, ZCCHC8, ZDHHC7, ZFAND6, ZGRF1, ZHX3, ZMYND8, ZNF175, ZNF182, ZNF207, ZNF266, ZNF267, ZNF343, ZNF365, ZNF410, ZNF468, ZNF565, ZNF584, ZNF615, ZNF638, ZNF680, ZNF692, ZNF780B, ZSCAN30, ZSWIM8, ZWINT

Column: 13046_2022_2445_MOESM18_ESM.xlsx-AASE_ZR75_KD-GeneID
Caption: To examine the role of ADAR, we identified AASE in **11**  Additional file 18: Table S11. AASE analysis of ADAR knockdown/knockout/overexpression cancer cell lines
Genes (405): ABCA2, ACAD9, ACER3, ADGRL1, AGBL2, AGBL5, AKAP10, ALKBH4, ALKBH6, AMBRA1, ANKLE2, ANKRD36C, ANXA2, ANXA9, AP4E1, AP4M1, ARHGEF12, ARMC9, ASAP3, ATP5MJ, ATP6V1C2, AUTS2, BAZ1A, BICDL2, BMPR1A, BRD7, BTN3A2, BUB3, BUD23, C1GALT1, C1QTNF6, C2CD3, C4orf36, C8orf82, CALM3, CAP1, CARS2, CBL, CCDC138, CCDC157, CCDC66, CCNI, CCT8, CD320, CD74, CDC16, CDC42BPB, CDK2AP2, CDKN3, CEACAM1, CENPM, CENPU, CHDH, CHML, CIZ1, CLCN2, CLHC1, CLIP1, CLK3, CLN3, CNDP2, COP1, COPE, COX7B, CPEB4, CPNE1, CRIM1, CSPG5, CSPP1, CYB561A3, CYB5D2, DAG1, DCTN2, DDX31, DECR2, DEK, DELE1, DHRSX, DHX35, DHX9, DMKN, DNA2, DNAH14, DNAI1, DNALI1, DNASE1, DNHD1, DOC2A, DOP1B, DRG2, DYRK1B, E4F1, EEF1G, EEF2KMT, EHMT2, EIF2AK4, EIF4G3, ELAPOR1, ELOC, ELOVL2, ELP5, ENTPD5, ENTREP3, EPRS1, ERI3, ETFA, ETFDH, FAM169A, FAM171A2, FAM219B, FANCD2, FANCI, FASTKD4, FBRSL1, FBXL6, FBXO44, FKBP1B, FLVCR1, FUBP3, GCOM1, GIGYF1, GLS2, GNB1, GPAA1, GRB14, GREB1, GRHL2, GSN, HDAC4, HDDC2, HDHD5, HEXD, HMBOX1, HMGA1, HMOX2, HNRNPA2B1, HOMER2, HOOK2, HP1BP3, HSF1, IFI27L1, IFT52, IL6R, IMMP1L, ITGA2B, JARID2, JMJD7-PLA2G4B, JTB, KANK1, KCTD20, KIF2A, KLRG2, KMT2C, KMT5A, LCA5L, LLGL1, LMF1, LPIN3, LPP, LRCH4, LSG1, LUC7L3, MACF1, MADD, MAN2C1, MAPK15, MAPKAPK5, MED14, MED24, MEIOB, MFGE8, MFSD8, MIF4GD, MIMS1, MLPH, MOB2, MOV10, MPPE1, MRPS15, MRPS5, MST1, MTA1, MTMR12, MUTYH, MYBBP1A, MYD88, MYL6, MYO3A, MYO5B, NAPB, NAXE, NCAPG2, NCOA1, NCOA6, NDUFB1, NDUFV3, NEU1, NIPA2, NIPAL2, NLGN2, NME4, NME6, NMNAT3, NSL1, NSRP1, NT5DC3, NT5M, NUDT7, NUMA1, OBI1, OCEL1, OCIAD1, OSTC, PARP9, PAXX, PCBP2, PCED1A, PCYT2, PDLIM2, PEX19, PFDN5, PFDN6, PGAP2, PHACTR2, PHACTR4, PHF1, PHF2, PIGF, PIGX, PLPP1, PLPP5, PLS1, PLSCR3, PMS2, POLD3, POLL, POLR1C, PPM1J, PPM1M, PPP1CA, PPP1R9A, PPP2R5C, PPP4R4, PRLR, PRMT1, PRPF31, PRR5-ARHGAP8, PSG9, PSME2, PSRC1, PUS10, RAB15, RAB26, RABEP1, RANGAP1, RAP2C, RASSF7, RBM22, RFC3, RHBG, RHPN1, RIBC1, RIC8A, RILPL1, RNF157, RNF213, RNF40, RPL13, RPL14, RPL23, RPS23, RPS25, RPS26, RPS6KL1, RRP1, S100A13, SARS1, SCMH1, SCN8A, SCNN1A, SEMA4A, SERF2, SERPING1, SEZ6L2, SFI1, SFT2D1, SGMS2, SGSH, SH3GLB2, SHLD2, SHMT1, SHOC2, SIVA1, SLC12A8, SLC25A29, SLC26A6, SLC35B3, SLC38A1, SLC44A1, SLCO4A1, SLU7, SMC2, SMG1, SNRNP48, SNX16, SPATA7, SPG11, SRGAP2B, SRSF11, SSX2IP, STAT2, STK25, STRN4, STXBP6, SULT1A1, SUPT7L, SURF2, SYNE4, SYNGAP1, SYNGR2, SYT7, TADA2A, TAF15, TAF8, TARBP2, TCEAL4, TCIRG1, TCOF1, TCTN1, TFDP1, THADA, TLE2, TM2D1, TMCO6, TMEM132A, TMEM175, TMEM183A, TMEM184A, TMEM254, TMEM259, TMEM260, TMEM39B, TMEM79, TMEM98, TMUB2, TPRG1, TRIM27, TRPC1, TSFM, TSNARE1, TTC32, TTC6, TUFM, UBFD1, UBR3, UNC45A, UQCC1, USP10, USP13, USP24, UTRN, VCX3A, WASF1, WDR25, WDR55, WDR62, XAGE1B, XRCC1, XYLB, YBX3, YEATS2, ZC3H12A, ZC3H18, ZDHHC20, ZFP62, ZNF107, ZNF133, ZNF135, ZNF148, ZNF185, ZNF195, ZNF273, ZNF274, ZNF30, ZNF320, ZNF33A, ZNF346, ZNF37A, ZNF428, ZNF487, ZNF514, ZNF554, ZNF611, ZNF638, ZNF639, ZNF821, ZNF84, ZNF875, ZNG1A, ZNG1E, ZRANB3, ZSCAN25, ZSCAN30, ZSCAN31, ZSWIM7

Column: 13046_2022_2445_MOESM18_ESM.xlsx-AASE_ZR75_KD-geneSymbol
Caption: To examine the role of ADAR, we identified AASE in **11**  Additional file 18: Table S11. AASE analysis of ADAR knockdown/knockout/overexpression cancer cell lines
Genes (406): ABCA2, ACAD9, ACER3, ADGRL1, AGBL2, AGBL5, AKAP10, ALKBH4, ALKBH6, AMBRA1, ANKLE2, ANKRD36C, ANXA2, ANXA9, AP4E1, AP4M1, ARHGEF12, ARMC9, ARMCX5-GPRASP2, ASAP3, ASB3, ATP5MJ, ATP6V1C2, AUTS2, BAZ1A, BICDL2, BMPR1A, BRD7, BTN3A2, BUB3, BUD23, C1GALT1, C1QTNF6, C2CD3, C4orf36, C8orf82, CALM3, CAP1, CARS2, CBL, CCDC138, CCDC157, CCDC66, CCNI, CCT8, CD320, CD74, CDC16, CDC42BPB, CDK2AP2, CDKN3, CEACAM1, CENPM, CENPU, CHDH, CHML, CIZ1, CLCN2, CLHC1, CLIP1, CLK3, CLN3, CNDP2, COP1, COPE, COX7B, CPEB4, CPNE1, CRIM1, CSPG5, CSPP1, CYB561A3, CYB5D2, DAG1, DCTN2, DDX31, DECR2, DEK, DELE1, DHRSX, DHX35, DHX9, DMKN, DNA2, DNAH14, DNAI1, DNALI1, DNASE1, DNHD1, DOC2A, DOP1B, DRG2, DYRK1B, E4F1, EEF1G, EEF2KMT, EHMT2, EIF2AK4, EIF4G3, ELAPOR1, ELOC, ELOVL2, ELP5, ENTPD5, ENTREP3, EPRS1, ERI3, ETFA, ETFDH, FAM169A, FAM171A2, FAM219B, FANCD2, FANCI, FASTKD4, FBRSL1, FBXL6, FBXO44, FKBP1B, FLVCR1, FUBP3, GCOM1, GIGYF1, GLS2, GNB1, GPAA1, GRB14, GREB1, GRHL2, GSN, HDAC4, HDDC2, HDHD5, HEXD, HMBOX1, HMGA1, HMOX2, HNRNPA2B1, HOMER2, HOOK2, HP1BP3, HSF1, IFI27L1, IFT52, IL6R, IMMP1L, ITGA2B, JARID2, JMJD7-PLA2G4B, JTB, KANK1, KCTD20, KIF2A, KLRG2, KMT2C, KMT5A, LCA5L, LLGL1, LMF1, LPIN3, LPP, LRCH4, LSG1, LUC7L3, MACF1, MADD, MAN2C1, MAPK15, MAPKAPK5, MED14, MED24, MEIOB, MFGE8, MFSD8, MIF4GD, MIMS1, MLPH, MOB2, MOV10, MPPE1, MRPS15, MRPS5, MST1, MTA1, MTMR12, MUTYH, MYBBP1A, MYD88, MYL6, MYO3A, MYO5B, NAPB, NAXE, NCAPG2, NCOA1, NCOA6, NDUFB1, NDUFV3, NEU1, NIPA2, NIPAL2, NLGN2, NME4, NME6, NMNAT3, NSL1, NSRP1, NT5DC3, NT5M, NUDT7, NUMA1, OBI1, OCEL1, OCIAD1, OSTC, PARP9, PAXX, PCBP2, PCED1A, PCYT2, PDLIM2, PEX19, PFDN5, PFDN6, PGAP2, PHACTR2, PHACTR4, PHF1, PHF2, PIGF, PIGX, PLPP1, PLPP5, PLS1, PLSCR3, PMS2, POLD3, POLL, POLR1C, PPM1J, PPM1M, PPP1CA, PPP1R9A, PPP2R5C, PPP4R4, PRLR, PRMT1, PRPF31, PRR5-ARHGAP8, PSG9, PSME2, PSRC1, PUS10, RAB15, RAB26, RABEP1, RANGAP1, RAP2C, RASSF7, RBM22, RFC3, RHBG, RHPN1, RIBC1, RIC8A, RILPL1, RNF157, RNF213, RNF40, RPL13, RPL14, RPL23, RPS23, RPS25, RPS26, RPS6KL1, RRP1, S100A13, SCMH1, SCN8A, SCNN1A, SEMA4A, SERF2, SERPING1, SEZ6L2, SFI1, SFT2D1, SGMS2, SGSH, SH3GLB2, SHLD2, SHMT1, SHOC2, SIVA1, SLC12A8, SLC25A29, SLC26A6, SLC35B3, SLC38A1, SLC44A1, SLCO4A1, SLU7, SMC2, SMG1, SNRNP48, SNX16, SPATA7, SPG11, SRGAP2B, SRSF11, SSX2IP, STAT2, STK25, STRN4, STXBP6, SULT1A1, SUPT7L, SURF2, SYNE4, SYNGAP1, SYNGR2, SYT7, TADA2A, TAF15, TAF8, TARBP2, TCEAL4, TCIRG1, TCOF1, TCTN1, TFDP1, THADA, TLE2, TM2D1, TMCO6, TMEM132A, TMEM175, TMEM183A, TMEM184A, TMEM254, TMEM259, TMEM260, TMEM39B, TMEM79, TMEM98, TMUB2, TPRG1, TRIM27, TRPC1, TSFM, TSNARE1, TTC32, TTC6, TUFM, UBFD1, UBR3, UNC45A, UQCC1, USP10, USP13, USP24, UTRN, VCX3A, WASF1, WDR25, WDR55, WDR62, XAGE1B, XRCC1, XYLB, YBX3, YEATS2, ZC3H12A, ZC3H18, ZDHHC20, ZFP62, ZNF107, ZNF133, ZNF135, ZNF148, ZNF185, ZNF195, ZNF273, ZNF274, ZNF30, ZNF320, ZNF33A, ZNF346, ZNF37A, ZNF428, ZNF487, ZNF514, ZNF554, ZNF611, ZNF638, ZNF639, ZNF821, ZNF84, ZNF875, ZNG1A, ZNG1E, ZRANB3, ZSCAN25, ZSCAN30, ZSCAN31, ZSWIM7

Column: 13046_2022_2445_MOESM17_ESM.csv--geneSymbol
Caption: SE, 15 MX, 8 RI, 7 A5, and 2 A3 (Fig. 4G, Supplementary Table S**10**)  Additional file 17: Table S10. Association of AASE with PFS in OABL calculated by cox regression analysis
Genes (61): ADAM15, AFMID, AKAP11, ANAPC16, ARFGAP2, ARFGAP3, AUH, AUP1, BRD10, CAPN3, CD44, CD47, CEP131, CSAD, CTNND1, DNHD1, EHBP1L1, ESRRA, FASTK, FBXL6, FDPS, FLNB, FLOT2, FMNL1, GOSR2, HECTD1, INO80E, LIMS1, LTBP4, MLLT10, MPZ, MTRES1, MYEF2, MYO6, NEMF, NF2, NIN, NME2, PARP6, PASK, PKM, PNPLA6, PPP3CC, PROSER3, PRXL2A, PTK2B, RAPGEF1, RER1, SFXN4, SLC35A3, SULF2, TRAPPC1, TSC2, TXNL4A, UPF3B, USO1, WASHC2C, XYLT2, YBX1, YBX3, ZNF550
